Paper: PMC2777200
Source: Rummagene, which extracts columns of genes from supplementary tables. Genes are given as human symbols even where the study used another organism, and not in the table's order.

Column: 1471-2164-10-498-S1.XLS-Human-Domesticated_protein
Caption: genomes for the presence of TEs that have been co-opted by their host genome [7-**1**]  Additional file 1Human domesticated genes. Detailed survey of transposon element derived protein-coding genes in the human genome  Click here for file
Genes (59): CENPB EPM2AIP1 GIN1 GTF2IRD2 HARBI1 JRK JRKL L1TD1 LDOC1 MOAP1 NAIF1 PEG10 PGBD1 PGBD2 PGBD3 PGBD4 PGBD5 PNMA1 PNMA2 PNMA3 PNMA5 PNMA6A PNMA8A POGK POGZ RAG1 RTL3 RTL4 RTL5 RTL6 RTL8A RTL9 SETMAR THAP1 THAP10 THAP11 THAP12 THAP2 THAP3 THAP4 THAP5 THAP6 THAP7 THAP8 THAP9 TIGD1 TIGD2 TIGD3 TIGD4 TIGD5 TIGD6 TIGD7 ZBED1 ZBED2 ZBED3 ZBED4 ZBED5 ZBED8L ZCCHC12

Column: 1471-2164-10-498-S1.XLS-Human-Neigbouring_gene
Genes (24): ATG13 ATG4B CCDC82 CDC25B CENPT CGN DNAJB9 EEF1D EIF4E2 EMC7 FAM13A LRRC49 LYSET MLH1 NR2C2 PPIP5K2 RCHY1 SGCE SLC25A25 TRPC5 WDR62 ZFC3H1 ZNF692 ZNF75A

Column: 1471-2164-10-498-S7.XLS-Sheet1-Human_TE-derived_bidirectional_pairs
Caption: performed a correlation analysis using publicly available GNF Gene Expression Atlas 2 data on **7**  Additional file 7Expression microarray correlation analysis of human TE-derived bidirectional gene pairs. The data show that a high proportion of human TE-derived bidirectional gene pairs exhibit concordant tissue expression with the neighbouring gene  Click here for file
Genes (9): EPM2AIP1 GIN1 JRKL MOAP1 PEG10 PNMA2 THAP10 THAP7 TIGD6

Column: 1471-2164-10-498-S7.XLS-Sheet1-Unnamed_3
Genes (7): CCDC82 HMGXB3 LRRC49 LYSET MLH1 PPIP5K2 SGCE

Column: 1471-2164-10-498-S6.XLS-Sheet1-Reterocopy
Caption: the genomic location of the top 20 transcribed retroposed genes in the human genome [2**6**]  Additional file 6Bidirectional retroposed genes. A survey of the top 20 transcribed retroposed genes in the human genome showed that six of them were orientated in a bidirectional manner  Click here for file
Genes (6): HNRNPH2 HSPA1A NUP62 RPL36AL SLC35A4 TAF9

Column: 1471-2164-10-498-S6.XLS-Sheet1-Adjacent_gene
Genes (6): APBB3 ATF5 GLA HSPA1L MGAT2 RAD17
